Gene lists read by software from the paper's tables and supplementary files (Rummagene). Names were converted to human gene symbols, whatever the organism studied; row order is not kept.

Genes (166): AAGAB ABCA13 ABCA4 ADAMTSL2 ADARB1 AGAP1 ALOX15 ANO1 ANO6 APBA1 ASAP1 ASAP2 ASIC2 ATP8A1 ATXN7L1 B3GLCT BAIAP2L1 BAIAP2L2 BSPRY BTBD16 CADM1 CALM1 CAMK1G CAMTA2 CC2D2A CCDC61 CDH4 CDHR3 CDYL CLDN10 COL22A1 COL6A5 COLEC12 CRISP3 CROCC CRPPA CYTH3 DEUP1 DNAH17 DNAJC6 DPP6 EIF3F ENDOD1 FAM174B FSTL4 FZD4 GLI2 GMDS GPR39 GRK4 HBB HCRTR2 HEATR5B HERC6 HERPUD1 HIBADH HROB ICAM5 IFI30 IRF8 KCNQ1 KHDRBS2 KIAA0408 KIF19 KIF1A KLF3 KRTAP17-1 LDB2 LDLRAD4 LHFPL6 LMTK2 LPGAT1 LRMDA LRRC27 MAGI2 MAPRE2 MCF2L2 ME3 MIPEP MRPL18 MTCL3 MTUS2 MUC6 NAALADL1 NDRG4 NEDD4L NFIX NOL10 NOL4L NRROS OSBPL5 OTOS PAK2 PARD3 PCBP3 PCDHAC2 PDE9A PECR PFKFB3 PHOX2A PLA2G2F PLA2G7 PMS2 PODN POLR1D POLR2F POMT1 PPP1R14C PRKCQ PTK2 PTPN13 RAMP1 RASGEF1B RBPMS RECQL5 RIN3 RPS6KA2 RPTOR SAXO5 SDK1 SEL1L3 SELENOW SH3BP4 SIPA1L1 SLC12A3 SLC22A3 SLC35F4 SLC39A11 SLC9A3 SLIT3 SMIM5 SNAP25 SORCS2 SOX10 SP2 SPECC1 SREBF1 SRMS SRRM4 STK39 STMN3 SUDS3 SYT7 TAGAP TANC1 TASOR2 TCP11L2 TESK2 TIAM2 TMEM132B TMEM140 TMEM181 TRABD2B TRMU TSPAN4 TUB UCHL5 UST UVSSA VAV2 WDR45B XPO7 XRCC5 ZC3H3 ZCCHC14 ZFAT
Column: 12864_2026_13117_MOESM3_ESM.xlsx-Table_S5-Unnamed_1

Paper: PMC13637240
